Paper: PMC6150331
Gene lists read by software from the paper's tables and supplementary files (Rummagene). Names were converted to human gene symbols, whatever the organism studied; row order is not kept.

Column: molecules-22-01961.nxml--Compound_Carbon
Caption: derivatives. The highest NH hydrogen chemical shift was measured for the isatin derivative D (**Table 5**)  Chemical shifts of the A–E isatin derivatives and their azanions in 13C-NMR in DMSOC2C3C4C5C6C7C8C9C4-OCH3C6-OCH3C10C11C12C13C14C15C16C17C18C19C20C21
Genes (12): BBS9, C12orf57, C2, C3, C4A, C5, C6, C7, C9, PLAC8, SUPT20H, TBL1XR1
